Source: Rummagene, which extracts columns of genes from supplementary tables. Genes are given as human symbols even where the study used another organism, and not in the table's order.

Genes (659): SLC20A2, NR1D2, ACTB, KDELR2, TXNDC17, ZNF710, UBIAD1, GFPT2, SLC2A1, IPO4, SDHAF1, HLA-DOB, CHTOP, USP28, CYB5B, SUPT3H, FAM50A, ACO2, NAA15, NXT1, RUNDC1, SPICE1, TIMM10B, PPP1CA, PHF13, EMC6, TMEM229B, FAM117A, ERCC6L, FMNL2, PPA1, CTBP1, HSPA13, MGAT5, GFUS, RRAGC, MYH14, TADA2A, HSD17B4, AP3B1, GDI2, BTN3A3, TBL1XR1, POP7, CDK4, PPP2R2A, ZMAT5, TMX1, KDSR, ANKIB1, STX4, INTS6, HDAC9, CSK, PTTG1, CYB561A3, SH3GL1, TP53, MYBL2, ARID1B, DNAJC11, STX12, H2AC8, PDCD7, PRPF40A, RRAGA, RAB1B, ZNF174, ZFP69B, HADHA, EAF1, TRIM3, PAK2, PMM2, BTBD6, CRK, DYNLT1, CAP1, SENP7, APEX2, NUSAP1, UBE2G1, FBXO27, TMEM182, VPS4A, YES1, TFDP1, TRAPPC2L, YJU2, RBM27, CLN8, HEATR3, MID1IP1, ATP1B3, MAIP1, YAP1, RFX1, CCDC136, PROM1, CRKL, MEN1, CYREN, PRKAB1, ECHS1, EXOC6, SNRNP40, P2RX5, C5orf15, ISCA1, ZNF574, ARF6, MUS81, ZNF823, NUP50, CNOT3, NMNAT1, PARVA, SYK, PDS5B, MYH9, LMO2, WDR1, CALM3, CDK8, RPL17, RMI1, STC1, LRRC56, TUBB4B, RANBP10, MPRIP, ZNF780A, AKT1, TIMM50, KATNA1, PPP1CC, SLC7A1, MOSPD2, FERMT2, SMARCA4, STARD10, ISL2, PPP2R1A, ANKRD46, TIMM8A, CMTM8, SMIM22, BRAT1, AMIGO2, EEF1D, MEA1, HDAC8, PTK2, ZFX, CAMK2N2, CANX, ACOX1, RAC1, SLC18B1, CXCL3, FBXO42, TXNL1, PRPS1, ZNF236, WDR70, CFL1, NAF1, LRRC37A3, MAP2K3, STAG2, ITPA, TLN1, NAPG, FAM219B, STING1, EPC2, SPTSSA, ZNF566, ACTR1A, WNK1, SYNE3, NFATC3, NOTCH1, GSR, NCOR1, WWTR1, RBFA, ATP6V0A2, ATP6V1C1, DYNLL1, PSMB5, NAMPT, METTL17, DOK3, DDX17, PRMT5, ZNF44, VPS33A, SUPT16H, GAK, TIMM17A, PSAT1, IPO5, RPL22L1, PUDP, TUBB, STAG1, CHMP1A, SLC25A19, RPP25L, FLVCR1, RBM5, AGPAT5, PSMG1, FGFR2, SLF1, GPC6, PPAN, MAT2A, DTNB, HDX, MAGOH, USP27X, CYB561D2, LYSMD1, IDH3A, RNF4, CNDP2, HSPA8, HSD17B7, TRNAU1AP, FGFR4, PELO, STAMBP, HIC2, RHOA, MDH2, ZNF212, NRDC, HCN2, AP2A1, IL17RB, E2F1, ST3GAL2, IRS1, SMARCA2, LDHA, SUCLG1, GXYLT2, JMJD1C, BATF3, UBE2Z, DEPDC7, EPC1, SETDB2, CUL4B, TDG, ASF1B, EIF1AX, ZNF296, LY96, BUD31, SEC23B, TDP2, HSD17B12, TCF7L1, TWF1, ATP6V0E1, LPIN3, RPS4X, CYB5R4, MARCHF2, AP2B1, USP14, GFPT1, SAMD4B, BCR, DIAPH1, PCGF3, NABP2, CDK2, LDAH, GPR137C, C5, CRYZ, DOLPP1, PABPC1, ULK4, PLAA, TSLIG3C, ORC4, MCL1, CHMP3, JARID2, METTL16, ATP1A1, CTPS1, NCF2, CLK2, CDK6, IL13RA1, TRIT1, STXBP4, REPIN1, ARID1A, DGAT2, PRRC2A, ZNF773, TLCD5, UPF3B, PIK3R3, JAK2, ATP6V1G1, CD37, PSMB6, SERF2, ELMO2, ADSS2, CD46, ZDHHC3, LDHB, PSAP, CYB5R3, CCNL1, DYNC1LI2, DNAJC3, HDAC1, GAS2, TIMM22, TRPM7, HYLS1, FDX1, JAK1, PLAT, CHCHD3, DNM3, TMEM63C, CAB39, PYCR2, GATC, YRDC, VIM, RPL36AL, PEX11G, ELP5, EMC3, CCND1, PPIL1, IGFBP2, TMEM50A, CEPT1, JUP, MTPAP, ZNF407, CUL4A, UBP1, HERC5, CFAP20, ATP2A1, ALDOA, DDX27, GNG7, VPS45, FBRSL1, HNRNPLL, CHFR, ORC6, PTDSS2, MBD3, PACRGL, NDE1, CDH1, AAMP, NRBP1, ELL, UBE2F, PFKFB4, PTPRM, AAR2, REEP4, DCPS, MTERF4, DARS1, SRSF11, RAP1GDS1, PTP4A2, SLC31A1, DDX5, MROH6, IWS1, CCDC6, C5orf63, PPP2CA, PREB, ATP2B1, VTA1, UBE2W, ZNF593, PSTPIP2, MAN1A2, MEF2B, ARF1, CKS1B, HSPA14, WRN, XRCC3, EPAS1, INF2, CDK3, EXOC6B, CD2BP2, RNF25, CDCA4, NBAS, ESRP1, ACTR3, XYLT2, GTPBP2, GRPEL1, PFN1, HK2, TRIM65, PTAR1, ARHGEF7, RHEB, MAP4K1, GSPT1, ZCCHC3, SPTLC2, PDHB, BTF3, UPF3A, DDX3X, MON2, LRP11, FAM177A1, COL5A2, UBE2A, PXN, ARMC7, DPP3, CHML, TMEM260, GNB1, DLX5, ZNF816, PDE4A, RIC1, CYB5A, ZMYM3, KRT16, SCMH1, SLC20A1, AP1B1, WRAP73, SLC7A6, SLC25A3, CSNK1G3, SEC11C, EFR3A, LRPPRC, IREB2, CALU, EIF1, SLC67A2, UQCC3, PTDSS1, ARMCX2, NOP9, DERL2, IGFBP5, GPX1, ATP6V1B2, CHIC1, N4BP1, PITPNC1, STAC3, RAB32, SIDT2, KAT2A, IMPDH2, ARPC1A, NMT1, MATN3, REXO2, MAGT1, CCDC61, NCDN, SCRN3, HBS1L, MED1, DNAJC19, PRDX2, SCD, BTBD9, NAA16, ERMP1, AIFM1, ZNF697, CCDC149, TMEM222, OXSR1, PRPS2, C18orf21, LDLRAP1, FSAF1, CEP55, SND1, DMXL1, KLC1, CELSR3, TAF1D, ZKSCAN1, SLC16A3, ACSL3, ATP7A, SLC25A28, CTNNB1, NEMF, HYPK, FBXW11, TAF1, SRD5A3, NEDD1, COIL, PGAP1, ZMYND8, GCNT3, UBE2M, PDCD2, GLIPR2, PRKCE, PRELID3B, CCDC32, SNAI2, TUT7, KHSRP, RBBP7, NOXA1, TMEM11, GJC1, TMEM43, ZNF462, COQ10B, VPS26A, NME2, CTDNEP1, DUSP4, RANBP9, RAB6A, GABPB1, ZNRD2, WDR73, SUCLA2, HDAC2, RFTN1, ARF4, BRD2, APRT, TMEM63A, HNRNPH1, UGCG, CDS2, CSTF2, MAGOHB, RGS5, CSNK2A1, EIF4A1, SIVA1, ADD2, ZFP36L1, MSANTD3, NDOR1, TRUB1, DHRS7B, CHMP4B, UAP1, PER1, PSMG2, TMEM165, FUBP1, H1-10, EAF2, NAA10, LNX1, EMC4, ITGB5, DNM2, TFDP2, THAP1, DGCR2, NR2F2, BRIP1, TTC7A, STRIP1, LCMT2, PRDX6, PRDX1, RSBN1, LUC7L2, MYLIP, DDX39B, DHX35, FAM13B, GPAT4, BACC1, CWF19L1, FAM50B, MTF1, ZSWIM3, KDM8, IPO11, PAPSS1, COPG1, EIF5A, COPE, KIF11, CDCA7, SKAP2, AHCYL1, TRA2B, INA, ARRDC2, UBE2S, RARA, AGPAT1, FNTB, MEF2C, APOM, SMARCC2, RPL32, NUP43, FERMT1, MSTO1, MTMR2, GLIPR1, PPM1G, FCHO2, TNS2, HNF4G, ZNF12, WDR77, CHM, SLC16A1, TIAL1, RBSN, TMX2, VRK1, NDUFB6, THTPA, NIPSNAP3A, VPS4B, NDUFAF5, ADCK1, ENO1, MSL3, NFE2L1, ATL2, SNAP23
Column: 44320_2025_103_MOESM3_ESM.xlsx-data-buffered_gene

Genes (749): CSGALNACT2, SLC25A37, PLEKHA5, SPTAN1, SYT11, TIA1, TJP2, IRS2, RHOB, TTC21B, DDX39A, SERPINB6, MED7, SSU72, NAA80, TSPAN18, NUDT16L1, BIN3, CAB39L, GMPPA, CHM, NOB1, UBE2K, CDK19, PRPS1, ZYG11B, ACTG1, BIRC5, PTP4A1, ATRX, VPS35L, NECTIN4, FLOT2, MFSD6, RNF11, ANAPC10, FCHO1, TMED2, HLA-DRA, IDH2, BNIP2, CPT1B, SMIM19, TMEM145, DDX23, PTK7, SIMC1, PLPP6, PRDX1, RAB6A, EIF4A3, FBXL19, BNIP3, RPP14, CDADC1, SP4, CCDC90B, KATNAL1, CKB, SYNE2, GEMIN5, PPP2R1A, CCDC112, MX1, NOL3, SPTSSB, CAVIN3, HOXB2, STRAP, PPFIA1, AP3D1, TUBB4B, LMO7, DSTN, THBS1, PSMB8, MYH10, BCAP31, LAP3, TPD52, DBNL, TMED5, ATL3, CHI3L1, NABP1, MPI, M6PR, DNM1, TTC7B, ARHGAP42, EBPL, WWTR1, BCAT1, HDAC1, NAP1L1, GCLC, RTL8C, PLP2, ALDOC, IMPDH1, EMD, RLIG1, ZNF747, ADNP2, LDHB, RPP25, TXNL1, TOMM22, EIF1B, PHLDA3, AFG3L2, C17orf75, EMC4, BTF3L4, SPTLC3, FAM50A, RPL22, FERMT3, TFDP2, PRPF8, RPS26, IPO7, UBA2, GTF2E2, SPCS3, SERF2, LDHA, GSPT2, FAM241A, MSC, CFL1, SLC7A1, NOPCHAP1, SRC, HNRNPF, SLC35A2, GMPR, EMC10, MYH3, CHCHD6, CCN3, LUC7L, FAM241B, CTNNA1, CCT6A, NCOR2, CDK6, ARHGEF6, SDF4, CCNE1, S100A13, LRRK1, COQ10A, EDF1, LPIN1, TDRKH, FUBP1, DUSP1, DDX3Y, TBP, ATP5MC2, DCTD, BIRC2, TRAPPC2B, SMARCA4, TRIM66, SEMA7A, MAP3K12, ZNF793, DYNC1LI1, H2AC17, ZBTB43, SEPTIN10, CUL4B, XAGE1A, DMXL2, CAPG, TMTC2, XPC, PFN2, FUOM, TFE3, SIL1, SLC7A2, ATP1B3, ALYREF, STK26, GNPDA1, ARID1B, COXFA4L2, RTN4IP1, CLIC4, ZC4H2, LIG4, GDI1, RBBP4, PPP2R2D, PCGF5, MYL5, PPP6R2, CFAP97, PCOLCE2, DYNLT3, ECE1, RAB1A, TLN2, EIF4A2, USE1, GPC3, ERMP1, NMNAT3, EFR3B, UBN1, NIPSNAP1, UBE2E1, KHSRP, SPICE1, RRAGD, PSMB9, SMARCA2, VCPKMT, ADRA2C, PHRF1, ANKIB1, EIF1AY, PSMC5, WASHC2C, ARL17B, MTAP, TUSC3, HMGCR, STX7, TUBB, NEDD4, MED10, ALDH3B1, OSTF1, ZMYND11, PABPC4, NSMF, SMARCA5, DDX54, NUCLEOLIN, ATP5MC3, HERC5, BST1, NUP98, PLAA, ZNF484, TSPAN14, TOMM6, CCND2, HAUS4, ATP6V0E2, WRN, WNK2, VAMP8, ZNF33B, DYNLL2, CHCHD5, TPK1, SMIM22, PRELID3A, HNRNPA1, UXT, ARHGEF17, ACKR3, DNAJC6, TOR2A, CHMP6, PMM1, UPF3A, SLCO4A1, CYB5A, FERMT2, PSMB5, SOD1, ATP1A3, MYB, MAP2K3, AP2A2, TXNRD3, GCFC2, ENO2, ASPHD1, PLA2G4A, MAST1, ITGB3, TEX30, PAK1, SLC7A6, FXR2, FTSJ3, POPDC1, GNB4, ATP6V1B1, CHCHD4, RNF216, CHEK2, TRA2A, HEATR5A, IPO11, ADORA1, PROSER1, RPS27L, SSR4, ZMAT3, PPP2R1B, ZNF468, SPRED2, TMEM203, ATP1A1, SMAP1, HSPA1A, EAF2, EXOC6B, LAPTM5, SLC25A46, ZNF461, NEXN, SLC5A3, NEK4, RAB5B, BORCS5, CCND3, ACER2, GTF2H3, TRIB3, PAFAH1B1, CHMP4C, TACSTD2, UBQLN4, SLC16A1, UBE2B, MPDU1, PISD, SEH1L, ZNF766, RB1CC1, MRPL39, DCAF15, STS, FAM110B, TIMM17B, PDK1, CTDP1, ACTR3, PARP6, FAM135A, RBM12B, MRPL28, MAGOH, SMARCE1, BFSP1, RWDD1, BEX2, ACTR1B, EFNA5, TIMM8B, ISL2, GABPB2, CEP20, DENND6A, SCOC, CHMP2A, AHCYL2, C6orf136, FAM50B, TAPBP, TEFM, INTS9, USP22, MGME1, RARG, MAP2K6, ELMO3, SLC16A3, KRT6A, ELFN2, HSD17B8, SRBD1, PAIP1, NKAPD1, FUBP3, MTHFD2, ZNF487, MBD2, GJA1, TMEM43, SKIC3, TDP1, UBE2C, LCN2, GCH1, MAMLD1, TMX3, HSD17B12, COPG2, RTN3, BMS1, NCAPD2, PRORP, DRG2, FERMT1, NMT2, MEF2B, MIER2, ZC3H8, STX2, ABCA2, IRF2BP2, PRCC, ZMYM2, HYCC1, EIF2AK4, MPHOSPH9, TWF1, CHID1, RAN, DNAJB11, AGPAT2, ABHD8, MZF1, NSRP1, ALG9, LAMP1, KIF5B, ADAP1, VRK2, GGCT, GDF15, GPHN, PYROXD2, PNMA8A, NDUFB7, ARF5, CCNL2, RIC8A, ATP6V1G2, HTATIP2, STK39, H4C12, COMMD6, IAH1, YAP1, SLC15A3, EAPP, SULT1A1, ITGB6, VBP1, ERFE, REXO5, CIBAR1, RBM26, GOPC, MYD88, DCUN1D5, DERL3, PDE12, FOXO3, NAPA, SART1, TRIM37, GJC1, GET1, FOXJ3, DDX59, SPTLC1, NDUFA11, KALRN, TFCP2, ZNF185, NAA15, ARHGAP24, ATP7B, MIF, UBL3, SGK2, TOPORS, ATXN2, RPL10, RBM10, RANBP9, VPS26B, HEATR5B, GCSAM, SNAI1, BSPRY, TRIAP1, LPXN, ANKRD18B, TCEA2, ATP6V0A1, SMIM10L1, FNDC10, LDLR, TADA1, NCOA4, HACD2, ZNF615, LINS1, ARF4, ABCC5, KAT2B, NAGPA, CSNK2A2, UAP1L1, AXL, SGMS2, TONSL, PAPSS2, AHI1, KLHL7, GSR, BRD3, ACOT8, KPTN, UBE2M, PSMD10, DEF8, COPA, FAM222B, ZNF711, ARLN, LDAH, SLTM, NFE2L3, LEO1, MYBL1, NAB1, SNAP29, NCR3LG1, THADA, XAGE1B, UBTF, ARID1A, BATF, CPNE3, CCS, ACOT9, CCNT1, SREK1, PSMG4, IQANK1, YJU2B, PCNX3, EGFL7, NEBL, GSTO1, STAG1, PARG, SNAP25, DHRS7B, PUDP, FOCAD, RANBP10, CTXN1, RNASEH2C, HSPA13, PPP1CA, ATP2B4, IQCB1, UBXN8, ARRDC2, EDC3, QRSL1, RIOX2, AKT3, NECAB3, CYREN, C11orf68, PSAP, ACO1, ELMO1, PTDSS1, GFPT2, CLIC1, STRIP2, MDM2, FBXO4, MAGOHB, PTK2B, DENND3, CTBP2, MLH1, UQCRH, UGT1A6, PPA2, ZDHHC18, NXT2, ATP1B1, BTRC, ETFB, PPP1CB, PYCR1, ZC3H15, ELL2, GPATCH1, RPL36A, HMOX1, RPS2, PRDX2, CDC16, ATP6V1C2, ZNF658, CTPS2, SLC20A2, CCM2, LAMTOR1, SAMD4A, EPC2, ALDH2, XYLT1, PCK2, ATP10A, MYG1, DHX16, INTS6L, BCL2L1, TFDP1, UTP18, ZNF595, WIPI1, RCOR2, HDAC2, NRDC, EXTL3, VPS4A, IRX5, RPL36, ZNF614, E4F1, EPC1, EIF3I, RNF168, SIGMAR1, RAB6B, ADSS1, CRY2, ARHGAP12, SLC2A3, B4GALT2, TBL1X, HERPUD1, TRAP1, REEP3, PDE5A, CSPP1, QTMAN, AGK, URB1, WIPF2, CYFIP2, ANAPC2, FDXR, ACSL1, FADS2, VPS4B, STAG2, E2F3, CETN3, CRKL, PCNA, ZNG1B, RAB18, CAP2, CHMP4A, NAGA, RBM19, CRTC2, CHMP1B, NNT, MAN1A1, HK1, RHEBL1, CACNA1A, RPL5, RCL1, LCMT2, RPL32, RAC2, HELQ, GNE, EIF5A2, LNPK, RRAGB, CUL4A, CCDC106, SESN1, KLHDC4, PARVB, C14orf132, CTNS, FYTTD1, FNTA, CEACAM6, SEC23A, CDKN2A, PDS5A, NCEH1, PRPS2, GGH, PPP2CB, PLAAT1, NOL10, SMARCB1, SMARCC1, CTHRC1, UBE2F, CDS1, CHPT1, GLYCTK, KAZALD1, ESPL1, SERPINA1, CLCN5, FHIT, AARS2, ARHGEF5, AXIN1, ADORA2A, SLC25A33, CDK4, CETN2, DNAJC15, RPS4Y1, NRBP2, MRPS23, HSCB, HYLS1, ASF1A, ZFP36L2, INTS11, BLCAP, DDX17, VEGFA, MYCBP, SQLE, CSTF2T, AP2B1, PSME2, NAA16, SARS1, GOLGA2, DDX5, FADS1, KIAA1217, HERC6, ITGB1
Column: 44320_2025_103_MOESM3_ESM.xlsx-data-buffering_gene; 44320_2025_103_MOESM4_ESM.xlsx-data-buffering_gene_ncRNA

Genes (693): CAT, ACTB, CHM, CAMK2N2, ZCCHC3, GPX1, METTL17, AP3B1, KAT2A, WDR70, TMEM229B, TMEM222, PCGF3, GXYLT2, ABHD3, CKS1B, IPO11, CMTM8, ERMP1, COIL, LCMT2, PYCR2, SLC7A1, TMEM43, TIMM10B, PPP2CA, TMEM50A, E2F1, FAM117A, RNF4, ILF3, ACOX1, CSNK1G3, RPL32, TRNT1, MYBL2, PDCD2, SUCLG1, WRN, FUBP1, POP7, CDCA4, NAA15, ARHGEF7, TRNAU1AP, SIVA1, NEDD1, STING1, TRIM65, IPO4, PPA1, LY96, MYH9, LRRC56, ATP6V0E1, PREB, ZFX, SPTLC2, YJU2, ATP2B1, CEPT1, ZNF773, TBL1XR1, MSANTD3, NOP9, GCHFR, MARCHF2, COQ10B, CALM3, SMARCA4, GPAT4, ESRP1, CRKL, PTDSS1, CTNNB1, ZNF574, H1-10, VPS4B, MYLIP, NR1D2, CHCHD3, NME2, ZNF816, SLC25A28, CTPS1, ARF4, CANX, YIPF6, AP2A1, GCNT3, PDS5B, MGAT5, TDG, CUL4A, DYNC1LI2, NXT1, CDK8, MTERF4, THTPA, RBM5, ACTR1A, ERCC6L, C18orf21, PRPS1, PSMB6, SLC16A3, MAT2A, CHTOP, VTA1, RAB32, DTNB, AHCYL1, TUT7, HSPA14, BCR, PLAT, PSTPIP2, ZNF823, LDAH, CYB5R3, ELP5, ARF1, C5orf63, TFDP2, ATP6V1B2, CXCL3, SLC18B1, NUP43, NIPSNAP3A, RPL22L1, VIM, KDELR2, GAS2, ATP6V1G1, INF2, LMO2, ZMYM3, SNAI2, HIC2, DUSP4, GLIPR2, NAPG, CFAP20, PTP4A2, CDCA7, FAM50B, RARA, INTS6, ZFP36L1, PSAP, UBE2W, ORC6, ITGB5, CYB5R4, HSD17B12, ARRDC2, ARF6, FDX1, FMNL2, LRPPRC, COL5A2, TSLIG3C, CEP55, LPIN3, NBAS, DOLPP1, USP28, MAP4K1, NCF2, ZNF407, ITPA, ARPC1A, CYB561A3, CCDC149, CAP1, CHMP1A, TRIM3, UBIAD1, CSTF2, MID1IP1, N4BP1, PDHB, CWF19L1, GAK, KDSR, HK2, STX12, CUL4B, NDUFAF5, HDAC9, TP53, ZNF566, PMM2, HSPA13, RBBP7, KHSRP, HCN2, ADSS2, NUP50, PPP2R2D, SUPT3H, ATP6V1C1, ZNF44, PTPRM, EMC4, CD2BP2, YRDC, PSAT1, CTDNEP1, PSMG1, SCD, C5, FGFR2, ZFP69B, CDK4, TIMM8A, PPIL1, FBXW11, NUSAP1, HDAC8, CHFR, FNTB, MYC, MAGT1, MED1, ELL, PGAP1, AGPAT5, TMX1, MPRIP, NAMPT, STAG1, MAP3K2, RNF25, CYB561D2, TRA2B, SLC25A19, AGPAT1, AAMP, CRK, LYSMD1, CYB5B, CELSR3, BTBD6, SYK, DMXL1, DOK3, SYNE3, GNB1, RBSN, TDP2, CHD1L, MEF2B, UBE2S, COL12A1, METTL16, SMIM22, TXNDC17, PIK3R3, NR2F2, MON2, EAF1, ZMAT5, TIMM17A, CAB39, EXOC6B, H2AC8, CSK, CD46, PXN, DEPDC7, FBXO9, RBFA, ZNF296, DHX35, PRELID3B, RAC1, DGAT2, CNOT3, APEX2, NRBP1, JMJD1C, VPS33A, PRKAB1, RUNDC1, EPC2, ANKIB1, CYREN, ORC4, FSAF1, KLC1, PRDX6, EXOC6, HDAC1, NBDY, UAP1, FAM219B, AAR2, TMEM63A, ARID1A, ECHS1, UPF3A, YAP1, ACTR3, MEA1, WDR77, WRAP73, NFE2L1, ZNF780A, TXNL1, TAF1, C5orf15, CNDP2, HDAC2, GJC1, MDH2, VPS4A, PFN1, RPL17, SCMH1, NAA16, THEM4, EOLA2, EPC1, NOXA1, SEC23B, FAM13B, CFL1, ZDHHC3, MSTO1, IMPDH2, SLC25A3, NAA10, PRKCE, ZNF462, ATP1B3, MROH6, SUPT16H, PPP1CA, DNAJC3, ATP1A1, BACC1, BUD31, YES1, MUS81, SUCLA2, TIAL1, TNS2, IGFBP2, EAF2, RPS4X, JUP, CHIC1, PPP2R2A, APOM, NMT1, IL13RA1, CLN8, ADD2, FERMT1, OXSR1, ASF1B, PRMT5, PDE4A, GAR1, HNF4G, MBD3, DERL2, TMX2, SLC20A2, RFTN1, RHEB, DGCR2, CHML, PUDP, AP1B1, CYB5A, TAF1D, MTF1, SAMD4B, RRAGA, SND1, STXBP4, HNRNPH1, LDLRAP1, THAP1, UPF3B, NRDE2, JAK2, UBE2M, SEC11C, SLC2A1, ZMYND8, PTK2, JAK1, UBP1, CCND1, SMARCA2, PSMG2, PABPC1, ZNF12, LUC7L2, FLVCR1, HSPA8, HSD17B7, DDX17, ADCK1, ELMO2, COPE, UGCG, TMEM182, STX4, WDR73, LRRC37A2, DYNLT1, EIF1AX, VPS45, PTAR1, RBM27, KATNA1, PAPSS1, HLA-DOB, FBRSL1, AIFM1, HNRNPLL, GLIPR1, RSBN1, RAP1GDS1, ATPAF2, MAGOH, EIF1, DARS1, EMC6, NAF1, TUBB4B, STRIP1, EIF4G3, ATP6V0A2, NAGA, RANBP10, ZNF710, RPP25L, BRD2, ZNF697, SDHAF1, ZKSCAN1, DDX3X, MOSPD2, NFATC3, P2RX5, IPO5, PFKFB4, CCDC136, PARVA, ZNRD2, PELO, CTBP1, NCOR1, TRAPPC2L, SCRN3, GTPBP2, HSD17B4, FERMT2, HBS1L, SETDB2, PPM1G, ERBB2, TMEM63C, GDI2, SRD5A3, AP2B1, TTC7A, NDUFB6, NABP2, PTDSS2, NMNAT1, TADA2A, TMEM165, USP14, PACRGL, TLCD5, USP27X, GFPT1, APRT, DSTYK, PSMB5, MATN3, NOTCH1, FAM50A, FGFR4, NBN, TIMM50, PRDX1, PRPS2, TELO2, LNX1, SPTSSA, LDHB, ZNF212, SLC7A6, TMEM260, SPICE1, HADHA, GSPT1, ARMCX2, FBXO42, VRK1, RPL36AL, EFR3A, BATF3, DNAJC11, MAIP1, SRSF11, DYNLL1, DDX5, KDM8, DNAJC19, TWF1, HDX, HYLS1, SMAD5, RAB6A, EIF5A, DNM2, DHRS7B, SLC67A2, PPP1CC, REPIN1, ARMC7, RHOA, RMI1, ULK4, PRRC2A, ZSWIM3, NDE1, ZNF236, GPR137C, STAG2, ENO1, GRPEL1, KIF11, TCF7L1, ISL2, MYH14, DOCK1, SLC16A1, REEP4, TMEM11, DPP3, BTF3, MAN1A2, ATP7A, UBE2Z, GATC, GNG7, CDK6, NCDN, CALU, ATP2A1, PLAA, CHMP4B, SNAP23, GABPB1, PPP2R1A, PER1, MTPAP, FCHO2, ACSL3, IRS1, KDM3A, RGS5, NDOR1, CLK2, XYLT2, MAP2K3, KRT16, ALDOA, RAB1B, AMIGO2, SLC20A1, PITPNC1, STAC3, PAK2, SNRNP40, DNM3, REXO2, PRPF40A, PHF13, PRDX2, CDK3, CRYZ, PROM1, VPS26A, AKT1, SLC31A1, MCL1, TUBB, ATL2, CCDC6, RFX1, WWTR1, BTBD9, HERC5, LRP11, CD37, UBE2A, SERF2, PEX11G, ZNF174, BRIP1, CDH1, EIF4A1, ACO2, STC1, CCDC32, EEF1D, LDHA, MEF2C, DCPS, WNK1, UBE2G1, COPG1, UBE2F, SLF1, HEATR3, EPAS1, DIAPH1, CHMP3, CSNK2A1, TLN1, CDS2, UQCC3, RIC1, ZDHHC16, TRPM7, CCNL1, RANBP9, PPAN, IGFBP5, LRRC41, BTN3A3, GPC6, BRAT1, MSL3, ANKRD46, PTTG1, MAGOHB, INA, ISCA1, IREB2, FAM177A1, IWS1, DDX27, HYPK, MEN1, NEMF, MTMR2, GFUS, JARID2, TRUB1, ZNF593, STARD10, TRIT1, XRCC3, RRAGC, WDR1, TIMM22, GFPT2, DDX39B, TFDP1, CDK2, SENP7, IDH3A, EMC3, CCDC61, DLX5, ARID1B, SIDT2, NCOR2, PDCD7, MRPL47, LRRC37A3, ST3GAL2, SMARCC2, ZSCAN16, FBXO27, SKAP2, GSR, EMG1, NRDC, STAMBP, IL17RB, SH3GL1
Column: 44320_2025_103_MOESM4_ESM.xlsx-data-buffered_gene

Genes (18): TRAPPC2B, IDH2, TIMM22, SLC25A19, UBE2S, UBE2F, FGFR2, FAM50B, VAMP8, VPS45, IDH3A, SLC25A46, UBE2M, UBE2E1, TPK1, TRAPPC2L, UBE2C, FAM50A
Column: 44320_2025_103_MOESM5_ESM.xlsx-primer_sequences-Unnamed_1

Paper: PMC12222496
